Paper: PMC9174052
Source: Rummagene, which extracts columns of genes from supplementary tables. Genes are given as human symbols even where the study used another organism, and not in the table's order.

Column: 41593_2022_1074_MOESM3_ESM.xlsx-Supplementary_Table_4-Unnamed_6
Caption: and is in line with the associations observed in the original UK Biobank neuroimaging report**1**  Supplementary Tables 1–4
Genes (53): CD82, MAF, PRSS16, GARNL3, PPARGC1A, ST8SIA6, TSBP1, TBL2, SLC39A12, TMPRSS6, ABCG2, GFAP, CRHR1, UNC13D, TCTN3, MANBA, DSTYK, SNX31, HFE, CC2D2A, COL3A1, CA4, NISCH, RUNX2, MAFK, TPCN1, SLC39A13, TFRC, CNNM2, CLTC, TFCP2, TRPM1, MOBP, COASY, PLLP, STAM, HMBS, ABLIM1, GPR155, ACSL1, HROB, C2orf76, SLC40A1, RIGI, SLC39A8, MAPT, CACNB2, ZNF280D, FOXD1, RNF24, ITPR2, GPR173, BANK1

Column: 41593_2022_Article_1074.nxml--rsID
Caption: of which replicated. Among the replicated clusters, 54 had associations with both QSM and T**2**  Information for the 19 example genetic clustersSLC40A1TFMUC20, MIR570RP1-221C16.8, U91328.19VPS11, HMBS, RP11-110I1.14SLC39A8SLC39A12CACNB2–RITA1MOBPCOL3A1
Genes (11): HFE, TFRC, CACNB2, BANK1, PLLP, HMBS, GFAP, TPCN1, VCAN, ITPR2, SLC39A12

Column: 41593_2022_Article_1074.nxml--Gene
Genes (8): SLC39A12, COL3A1, CACNB2, RITA1, MOBP, TF, SLC39A8, SLC40A1
